Gene lists read by software from the paper's tables and supplementary files (Rummagene). Names were converted to human gene symbols, whatever the organism studied; row order is not kept.

Genes (6): HDAC2 CHRM2 CRHR1 HAL COL2A1 ABCC1
Column: v1.xml-Table_2-Treatment

Paper: PMC5875925
